Paper: PMC11345951
Gene lists read by software from the paper's tables and supplementary files (Rummagene). Names were converted to human gene symbols, whatever the organism studied; row order is not kept.

Column: 12890_2024_3228_MOESM1_ESM.docx-0-Gene
Genes (17): NRXN3 CPNE4 RCC1L GIPR FTO TMEM163 GABRB1 METTL15 PRUNE2 ABTB3 SLC9A4 PSPC1 CACNB2 ZNF831 BAZ2A GAPVD1 AUTS2
